Gene lists read by software from the paper's tables and supplementary files (Rummagene). Names were converted to human gene symbols, whatever the organism studied; row order is not kept.

Genes (8): LAPTM5, LCP1, NPR3, CAPG, PHYH, SPP1, LOX, CD44
Column: 41598_2017_Article_18082.nxml--Symbol
Caption: all IR models. Notably, among the 1,413 genes which made up the meta-signature, only 1**2**  The list of core meta-signatures consistently enriched across all models in Fig. 3LBPNPR3S100A4LOXLCP1CSF1RCAPGCD44SPP1LAPTM5PHYHMCCC1

Paper: PMC5829071
